Paper: PMC8395363
Gene lists read by software from the paper's tables and supplementary files (Rummagene). Names were converted to human gene symbols, whatever the organism studied; row order is not kept.

Column: jitc-2021-002804.nxml--Gene
Genes (6): KEAP1, HNF1A, RB1, ARID1A, TP53, KRAS
